Source: Rummagene, which extracts columns of genes from supplementary tables. Genes are given as human symbols even where the study used another organism, and not in the table's order.

Genes (48): P2RX7, CPD, YME1L1, GLS, AFDN, ZNF304, KLC3, ELAPOR2, SPATA32, CLDN10, MGMT, SYT11, NDUFAF1, TMBIM6, MS4A6A, GPS2, BRI3, DSE, AGAP9, IRGQ, ZNF765, SUGT1, TRIM35, KAT5, ISCA2, MICAL3, MRPL18, GOLGA8R, SLC35C1, MS4A4A, VDR, GPD2, ELL, KREMEN1, C17orf107, MASTL, GNAZ, ZFYVE28, VN1R1, TYW2, AIFM2, PRSS57, SPOCK2, KCNMA1, SCFD1, KLF11, TNFSF13, BLZF1
Column: pgen.1011659.s001.pdf-4-Unnamed_0

Genes (36): MX2, LRRC37A, SLC7A9, CASZ1, CR1, MASTL, ASAH1, LRRC37A2, FUT2, CYB561, GDPD3, CPXM1, FBXO24, CCDC32, CHRFAM7A, PRODH, EIF5A, ZNF610, TANGO2, C4A, CPLX3, FOXJ2, WDR6, ZNF488, NPIPA5, PROC, NOTCH4, STAM, OMA1, LYLDT1, IGF2R, SLC47A2, ARFGAP3, KIRREL3, ZNF154, ZNF296
Column: pgen.1011659.s001.pdf-6-Unnamed_0

Genes (5): APOE, LCN15, ERBB3, PILRA, CR1
Column: pgen.1011659.s001.pdf-7-Unnamed_0

Genes (25): TNFSF13, MMP13, PINLYP, APOL1, GFRAL, VSIG10, LCN15, ADAM9, CTSH, ENTPD6, CLPS, KAZALD1, CR1, SUMF2, BMP10, GRP, APOE, PILRA, TEK, APOC1, VSIG10L, PILRB, ERBB3, CD276, CEACAM19
Column: pgen.1011659.s001.pdf-8-Unnamed_0

Genes (26): MED16, ADAM15, CYB5R3, TMEM116, NSUN6, SLC41A3, ITGA4, PLD2, RSPH14, BLOC1S3, CBS, ZNF438, CTSH, SEL1L3, FNBP1L, CDK2AP1, IPO8, MS4A6A, YME1L1, ZNF880, CR1L, SESN2, DAPK3, NECTIN2, OSER1, GNAZ
Column: pgen.1011659.s001.pdf-9-Unnamed_0

Genes (22): CTSH, LCN15, ACE, UBE2L6, APOE, SCAMP3, RARRES2, CELA3A, FABP6, APOC1, TNFSF14, CA13, CHMP1A, CR1, TBCA, SCARF1, TBC1D17, SGSH, NECTIN2, BCAM, SERPINB1, TNFSF13
Column: pgen.1011659.s001.pdf-10-Models

Paper: PMC12040266
